Paper: PMC6445791
Gene lists read by software from the paper's tables and supplementary files (Rummagene). Names were converted to human gene symbols, whatever the organism studied; row order is not kept.

Column: v1.xml-Table_4-Mismatch_locus
Genes (5): HLA-B, HLA-A, HLA-C, HLA-DQB1, HLA-DRB1
